Paper: PMC12390769 (part 9 of 23)
Gene lists read by software from the paper's tables and supplementary files (Rummagene). Names were converted to human gene symbols, whatever the organism studied; row order is not kept.

Column: CTM2-15-e70449-s002.xlsx-Table_S17-Unnamed_224
Genes (166): VPS26A, BIN1, RPS26, FLNC, GFAP, DLGAP2, PSMC3, PBXIP1, VPS28, WDR44, PRKCG, INPP4A, NT5DC3, FSD1, TSLIG3B, SLC25A25, RPS18, CLTC, ACAA2, PGM2L1, RPL7, NUBPL, GMPS, NCDN, ARL6, FSCN1, TLN2, ATP1A2, PDIA4, TPI1, AK5, CRMP1, ACAN, KLC2, ZYX, SH3GL3, TAPT1, JAM3, WDR7, SCN1A, APEH, CNTNAP2, MSN, ASS1, PCP4, VSNL1, SYNJ1, CPT1A, ALDH1A1, ARHGEF9, P2RY12, PCLO, KDSR, PTPN5, ACTN1, FECH, CRYM, ENO2, CUL2, ROGDI, NAV1, MINK1, SEC14L2, SCG3, ASAP1, ATXN2, NCOA7, PTPRK, PRKAR1B, ACSL6, PIP5K1C, CNPY3, NUCKS1, EPRS1, RAB10, TPRG1L, EIF3K, ALDOA, GFER, MRPS34, CD38, ADGRL1, YWHAE, HSPH1, GIT2, NPTXR, NDUFA7, CAPS, HNRNPK, PEA15, EIF2S3, NUTF2, PAK1, MTX3, HAPLN4, COX7A2L, DLGAP3, DNAJA1, ANKFY1, SYT2, BCKDHA, OPHN1, ALDH2, SYN2, PYGM, FABP3, DPYSL4, ANXA2, SFXN1, ABHD6, ATP1B1, COX4I1, REEP5, RTN3, CADM1, VTN, COPZ1, NAPEPLD, RPE, COL18A1, CDC42BPB, CAP2, APEX1, CIAO2B, VARS1, SHANK2, UQCRC1, CEND1, SLC3A2, RAB22A, PIP4K2B, ATP1A1, LASP1, NAE1, CNRIP1, FLOT2, MSI2, PC, AGL, SLC25A22, PSMC6, SNX4, AKT3, SMC1A, HPRT1, BROX, CAMK2D, MTMR2, REXO2, DMXL2, ATP6V1F, NECAB2, PPP2R2A, DPYSL3, SLC25A12, GSTT2B, SEC16A, POLR2H, NDUFS5, ATP2B2, DHX9, ACTR1B, CAT, EPN1, GPR37L1, PAM16

Column: CTM2-15-e70449-s002.xlsx-Table_S17-Unnamed_231
Genes (341): PGM2L1, PIP4K2A, CETN2, PPP1R9B, ANK2, PLXNA1, PIP5K1C, NDUFV1, SNX3, KCNAB2, FTH1, PPP3CA, SEPTIN2, NDUFS1, IDH3B, CAMK2A, PPM1B, LIMK1, ZYX, MTURN, DGKB, CAMKV, ABAT, PSMC5, SLC8A2, CHGB, AP2B1, DLGAP3, NECTIN1, CPPED1, ABHD12, CAMK4, CUL1, CHL1, AP3B2, SEPTIN4, ATP6V0A1, DPP6, COX7A2, ARHGAP35, PC, NEFH, SNAP25, ATP2B4, TGFBRAP1, IDH1, ICAM5, RPL13, KCNA2, DNM1, FXYD6, NDUFA7, HSPA4L, CRYM, ETFB, FASN, GNAZ, SLC39A10, TPRG1L, IGSF8, ATP6V1B2, RAB35, SYT1, MAPT, RHBDD2, ACAA2, CLTC, OGDHL, CRMP1, CD200, HNRNPLL, GPD1, PDE2A, PRKCG, PRKAR1A, SV2B, TMED8, CDS2, HARS1, SEPTIN5, UNC13A, RYR2, ATP5F1C, TPP2, SOD2, PEA15, STXBP1, RBMX, HMGA1, PSMD14, TLN2, BCAS2, ACLY, FAM120B, SLC17A7, UBA1, CAMK2D, NSF, NDUFA12, COX5B, RAB1A, NAT14, PSME3, CPNE6, GCLC, ACADVL, CPM, ARHGEF7, COTL1, DHRS7B, PGM1, EPB41L2, PLIN3, GIPC1, ASS1, RPS23, PTDSS2, ADGRL3, AGRN, NPTX1, NCKAP1, TSC1, PRKAG2, CAPN5, DRG2, SARS1, HADHB, SHANK3, AKAP5, ECSIT, HDDC3, ACAN, TBC1D24, ANLN, ALDOC, BAIAP2, MZT2A, NCAM1, CYFIP2, PDXP, SORBS2, ACOT13, GNAQ, STX1A, PAK1, LARP6, PACSIN1, TBCA, LY6H, RAPGEF2, LAMC1, PRRT2, HPCA, EIF4A2, NECAB1, MINK1, MBP, HADHA, PMP2, VAT1L, ACO2, HNRNPM, PTGES3, C2CD4C, TF, CNTN2, DPYSL3, PTPRA, CNOT12, UQCRC2, TAGLN2, CS, CAPNS1, CPNE5, GRSF1, MYEF2, NUMBL, BORCS5, ATRN, ECHDC1, RTN4RL2, AP2A2, EEF1A2, ABHD11, GMFB, LANCL2, OAT, LRPPRC, CADM3, SH3GL3, CRAT, NPTXR, SIRPA, SYNGAP1, HP, HERC1, GPM6A, ACSL6, PHYHIPL, PPP3CB, CCT4, ITPKA, MAPK1, DMTN, ANXA6, GNAI1, MPP1, RAPGEF4, CRBN, NEFM, MARCKS, RAB15, GPRIN1, RBP1, EPHA4, HEPACAM, SLC30A3, TSTD1, AGAP2, CRTC1, GABRB3, ASAH1, TMEM160, UQCRC1, CNTN1, SCG3, GATM, PCDH1, PADI2, NEFL, GLOD4, ATOX1, VAMP1, COX6C, FLOT1, ARFGAP1, ALDH1A1, CTNND2, SYN1, GLTP, NME2, MBOAT7, SORBS3, RAP2A, NCS1, INA, COL4A1, SDHA, CA2, CRTAC1, CAMSAP3, MYH11, SPARCL1, ITSN1, DOCK4, VWA1, EHD3, RPS3, SLC2A1, STRIP1, GDA, ATP5F1A, PLP1, SLC4A8, UQCC2, NDUFS5, HCN2, SYN2, SLC6A17, THEM6, CA4, ATP6V1E1, DPP10, DIRAS2, OPTN, EPRS1, ENPP6, NCAM2, ABCF3, ITCH, NT5DC1, RAB3A, ACYP1, TCEAL5, LAMB2, CORO1A, OGDH, NECAB2, ENOPH1, CPT1A, NDUFA6, PRKCSH, CMPK1, EEF2, ME2, SEPTIN10, LZTFL1, PABPC1, MCAM, PPA1, EEF1G, EEF1A1, PRAF2, HPRT1, FLOT2, HPCAL4, TFAM, PDHA1, HSPA12A, PCLO, PRKACA, IARS2, NCALD, ACYP2, GPC1, CACNA1B, GNG2, ADAM23, LMBRD2, WDR7, DLST, PVALB, HAPLN4, GAP43, AP1B1, IDH3G, RPL27A, DPYSL4, ATP8A1, LGI3, HAPLN1, GMPS, FLNB, PTPRN, PDIA4, PACS1, LANCL1, SUCLA2, STAM, BSN, SYT2

Column: CTM2-15-e70449-s002.xlsx-Table_S17-Unnamed_238
Genes (295): DPP6, EEF1G, GNA13, RHBDD2, H1-10, HPRT1, MECP2, PAFAH1B3, RPL23A, TMX3, NDUFV1, MAPK1, NDUFS5, ACOT13, NAPEPLD, NECTIN1, CALR, RBP1, DDX3X, GNAZ, CRTC1, ACAT1, RASAL1, RAB27B, ATP6V0A1, MDH2, NECAB2, MICAL3, DKK3, SEPTIN7, CADM3, VPS52, CETN2, TPD52, NAPG, PGM2L1, VPS26C, PHB2, NDUFA12, RPS3, RPL27A, HAPLN1, DHRS7B, PDIA4, PON2, ACAN, ERO1A, HAPLN4, ATP8A1, GMFB, PDXP, EPHA4, ACYP2, AGO2, CNKSR2, DPYSL4, HECTD3, NCALD, PEX5L, RPS3A, MFF, C2CD2L, SNX3, ATP5F1A, CADPS, UBA1, NDUFA6, NPTXR, CALB2, RPS18, STON2, GATD1, CYB5R1, VSNL1, EPRS1, PITPNA, CA4, HYOU1, PRR36, RAB8B, RYR2, PRKCE, CLDN11, ADAM23, SLC8A2, PPM1B, IGSF1, DECR1, CADM1, STMN1, UQCRC1, HADHB, PCDH1, CDK14, HPCAL4, NPTX1, DGKG, AP1B1, PHB1, CD81, BAALC, PDCD6IP, GRSF1, STX12, NEFM, HEPACAM, BCAS2, PRUNE2, LANCL2, ABHD10, DOCK3, SORBS3, DPM1, ACAA2, BORCS5, ETFDH, OGDH, PDE1A, GUCY1A2, DMTN, NEFL, ACADVL, TPRG1L, PEPD, ERP44, SH3GL3, PDE2A, COPB2, STXBP1, UQCRB, PANK4, FLOT1, SRI, GOT2, NIPSNAP2, SCO1, GNPDA1, NIF3L1, FAM171A2, CHGB, ZDHHC5, RPS23, RPH3A, PRDX5, GANAB, VAMP1, PSD, TPP2, USP14, RNF214, RUSF1, TUBA8, ATP5PO, DLAT, CRAT, MLC1, ASTN1, FLOT2, GRIA1, IDH3G, LINGO1, CAMK4, DYRK1A, APOL2, CPNE5, HSPE1, ADGRB2, MECR, IDH3A, CLU, BAG6, ANXA11, TUBAL3, CACNG3, PVALB, NAT14, ETFB, EEF2, ISOC2, LGI3, CHL1, SCG3, POTEI, SHANK3, SLC25A5, CKMT1B, RPS20, SNAP25, EHD3, CORO1C, PDHX, SYN2, FARP1, DNAJB2, MYH11, TBC1D24, MAGI1, FDPS, DLD, NTRK2, ABAT, NRGN, CCT4, RAB8A, AKR7A2, TMED8, DPYSL5, RFTN1, SLC30A3, MYDGF, PDHA1, STX1A, TNR, PGM1, NDUFA7, SDHA, ZYX, CALU, PC, MLF2, GPRC5B, PCCA, NEFH, AUH, PEA15, DPYSL3, CUTA, GPRIN1, EEF1B2, RPS8, USP5, NUP62, LY6H, STK11, DKC1, ATP5F1C, CORO1A, MTURN, RPLP1, STX1B, NIPSNAP1, ACTG2, SOD2, SFXN1, VPS50, GSPT1, ACSL6, CMPK1, OPALIN, UQCRC2, NCAM1, CYTH2, CAMK2D, EIF4G2, ACTR1B, SYT2, DHRS7, ABHD12, ICAM5, ATP2B4, HSPA4L, SORBS2, SYNJ1, DPP10, NCAM2, DIRAS2, VWA1, NT5DC1, ME2, GLOD4, PRKAR1A, COX6C, ACTN4, CPT1A, IMMT, TBCC, PPA2, ITM2B, DLST, OPTN, PHYHIPL, API5, HARS1, CNTN1, NME1, PSMA1, AKAP1, ATP5PD, PSPH, CPM, LZTFL1, CRYM, ALDOC, APP, SEC61A2

Column: CTM2-15-e70449-s002.xlsx-Table_S17-Unnamed_245
Genes (218): GLUL, AK3, PPP3CA, LYPLA2, SLC4A8, TMOD1, CHGB, SEC62, NLN, MX1, MRPS30, UBE2L3, COX6C, TPRG1L, NOP58, ALDH5A1, ALDH6A1, CORO1A, CD99L2, RIDA, IQSEC3, CAMK2D, RPS3, LZTFL1, HSPA4L, NONO, ABHD12, ARPC4, PSMC5, NDUFA12, NEFM, APP, PHB2, NDUFS5, ACAN, OPTN, SDHA, NIPSNAP2, TMED2, NPTXR, SYN2, CRTC1, CAND1, RNF126, RPS2, OMG, PPA2, NEFH, PDHX, OXR1, ACAA2, ETF1, RAB15, EXOC1, ALDH16A1, SNTA1, SRR, CA4, MICAL3, TUBA8, UCHL3, ATP5F1A, PPP1R3F, GAK, CNTNAP2, SNRPD1, ADAP1, BANF1, UCHL5, DDX19A, CNTN1, GOLPH3, CPM, PSMB7, ATP1A2, STXBP6, BCAS2, MTURN, ESYT1, CCT6A, CMAS, DMTN, UQCRC2, MTHFD1, ALDH4A1, VPS39, MZT2A, CDK14, NDUFA7, HAPLN4, TUFM, PC, PDE1A, ISOC1, ISOC2, SYNM, HADHB, GATM, ABHD10, IGSF8, ATP5F1C, PDXP, PDHA1, GABRA1, CRYM, RPH3A, ANXA11, CRAT, NIPSNAP1, CPLX2, ATIC, ICAM5, XRCC6, TRA2B, IDH2, DPP6, PIK3R4, DKC1, CDH13, COX4I1, DHRS7B, ACP2, CRMP1, PTPRD, NCS1, PRKCE, BAALC, NECAB2, CNTN2, RBMX, AUH, ETFB, USP5, PIP4P2, ATP5MG, ADAM23, VGF, PDE2A, ACSL6, UQCRC1, MAPK1, NTM, ASAP1, ACTN4, CETN2, KRT10, NDUFB4, NPTX1, ATP8A1, CUTA, PEA15, CALB1, DECR1, ADSS2, ARHGAP1, DGKA, CPNE5, SNAP25, GPD2, PCCA, LIN7C, DPYSL5, RASAL1, SBF1, COXFA4, NLRC3, ATP1A1, ABAT, SYT2, BAIAP2, RAB9A, CDC5L, ITCH, CPNE6, UQCRB, LSAMP, RFK, PFN1, OGDH, TMEM65, RYR2, SUCLA2, GPRIN1, HNRNPM, CCT8, DLST, NANS, HERC1, MAPT, RBP1, TBCC, RPS21, IDH3G, ITPKA, TMED8, AP3S2, CALR, AKAP1, PGM1, DLAT, IDH3B, DYRK1A, STMN1, HSPE1, NDUFV1, TUBB2A, HPRT1, CTNND1, NDUFB3, IMMT, PODXL2, SLC25A5, L1CAM, VPS50, PSME1, PRUNE2, C2CD2L, RDH13

Column: CTM2-15-e70449-s002.xlsx-Table_S17-Unnamed_252
Genes (455): NCKAP1, CDK14, MT1E, NEFH, PACS1, GIT1, DIABLO, H1-10, SF3B4, FTL, CA2, PRRT2, HERC4, AP2A2, SNRPB, QDPR, TXNL1, PCCA, RCN2, VGF, TMSB10, TGM2, ABCF3, OLFM3, CPSF7, LIMK1, ABAT, MBOAT7, ERP44, SLC6A17, FABP3, LY6H, DDX17, RAB3A, UQCRH, HMGA1, TMX3, NSF, CEP170B, PTK2B, UFSP2, GAP43, KRT10, PABPC1, WBP2, PMPCB, PGK1, GCLC, GNAO1, IDH3G, SCAMP3, ACAA2, ATP6V1A, DDX39B, HNRNPD, APBB1, SYNGAP1, CDC50A, MAPK1, HEPACAM, HIBADH, EEF1A1, MAP2, MINK1, NOVA1, PRKACA, MAG, TPM4, SLC1A2, FN3K, ARPC3, OGDH, SNU13, XRCC5, PRKAR2A, NDUFS5, PRKCD, CNP, VTI1B, TRAPPC11, NDUFA8, BAALC, GNB2, SPARCL1, MICOS10, PTGES2, RHBDD2, UCHL1, PRUNE2, NDUFV2, RPS13, MYEF2, UQCRC2, RTRAF, ERLEC1, HNRNPM, BORCS5, GNG2, PLEKHO2, ARPC2, WDR7, RPS16, LGI3, TBC1D24, PACSIN1, PVALB, NDUFA12, DPYSL4, TFAM, DPP10, CRIP2, AKAP12, SNX12, CRYM, COX5B, GPI, RBP1, DNM1, RLBP1, CNRIP1, ATP6V1E1, RPS18, DCLK1, ATAT1, TAGLN2, CORO1B, PPP3CB, ASRGL1, RPS8, TSC1, MYH11, TMX1, LLGL1, SEPTIN3, STON2, DDX6, LAP3, PGRMC1, RPS3, HAPLN4, IQSEC1, GATD3, CACNA2D1, ACAN, MPP2, PMP2, NECAB2, SOD2, SLC6A11, ZYX, HNRNPH1, GLOD4, H1-0, KCNA2, HARS1, NCAM1, CAMK2D, TARS1, ADD1, CMAS, NDUFV1, CNTN2, LSAMP, PRKRA, ILF2, HNRNPR, AP3B2, RPL27, PAK1, LINGO1, PYGM, ELAVL4, CPNE5, MARK2, ATP5F1A, HSPA4L, CPLX2, DLST, LYSMD2, ATP6V0D1, NUCLEOLIN, SYNPO, SUCLA2, PCCB, HSD17B4, ATP2B4, RPSA, ALDH1L1, UQCRC1, RTN1, HACL2, PGAM1, ACTR3B, CADM3, COX6B1, GPSM1, ANP32A, CHN1, ACTN4, EFR3A, SYN3, TNS1, DIP2B, FARSB, QKI, CA4, CPEB3, PAFAH1B3, STXBP5, CHL1, SFPQ, COX6C, ZC2HC1A, NDUFS1, ABHD10, ACSL6, RO60, STX7, MAPRE2, PLCL1, AMPH, SCAMP1, RAB11FIP5, NCAM2, MAPK3, CYFIP2, CRTAC1, INPP5J, AP2B1, OSBPL2, MAL2, ATP5MK, VAT1L, TMT1A, C2CD4C, GNAI2, MBP, ACO2, NDUFA13, RPS6, ATCAY, CNTNAP5, PSD3, YWHAZ, VDAC1, ITPKA, ARFGAP1, ME3, SV2B, TPP2, CCDC6, DPP6, ATIC, SV2A, CPNE8, CAMSAP3, LAMA2, PHF24, SLC4A8, RAP2A, ACOX1, BSN, TMED8, CDH13, PHYHD1, ADAM22, GPR37L1, GLUL, VPS39, MTX2, PPP1R9B, LRRC47, NECTIN1, BASP1, ARSA, PCYT2, PRKCE, GPRIN1, ARHGAP1, THEM6, FABP7, RPS23, ETFB, ATP5F1C, SYNGR3, SYN2, PGM2L1, CTNND2, ATL1, CCT8, PPA1, ACSS1, PLP1, AGRN, SLC25A12, SGSM1, SEPTIN9, SYT1, GCDH, HNRNPU, HSPA12B, CAMKV, MAP2K1, CAVIN1, GPRC5B, TMSB4X, ERMN, EEF1D, IDH3B, LAMB2, NRCAM, KCNAB2, ANXA6, GIPC1, SEPTIN5, SLC12A5, PPT1, PCBP1, ATAD3A, PIP5K1C, SLC25A27, FH, FTH1, ALDH1A1, PLXNA1, SYN1, DBNL, MACROH2A1, ARHGAP35, NUDT3, NPTXR, ASPA, PDPK1, PDHB, PRKCG, SAMHD1, PPA2, NACA, BCAS1, RAB27B, ANLN, TTC1, ASS1, PCMT1, ACTN2, MAPT, DCXR, DMTN, RAB3C, NT5DC1, LANCL1, EMC7, NAPG, LARP1, TUBAL3, PDE2A, CNTN1, TMLHE, BUB3, CMPK1, SIRPA, AGAP2, CRMP1, PYCR3, INA, CORO1A, PLEKHB1, MRPS23, SCN2A, VPS26B, NEFL, DYRK1A, LAMP2, ADAM23, NAT14, RGS14, TRIM28, IQSEC3, TJP1, XRCC6, TPR, SLC30A3, ATP6V1H, CPNE6, RTCB, DNAJC5, SHMT2, SEPTIN11, FHL1, GRSF1, VARS1, SLC17A7, ATP2B2, SFXN3, SEPTIN4, FLNB, SH3GL3, ABCA2, APOE, PRKAR1A, GNAI1, ICAM5, SHPK, SLC8A2, PPP1CC, DDB1, PCDH1, PTPRN, LRPPRC, PALLD, DKK3, BDH1, ACTR1A, USP5, NUMBL, STUM, EHD3, ACADVL, GMFB, PPP1R3F, BCAS2, SORBS3, BAIAP2, ACTR10, ATP6V0A1, SNCG, GDA, H4C2, RPL13, MARCKS, TIPRL, DMXL2, RPS11, GPM6A, NPTX1, OPTN, DHX9, ABHD14B, PEPD, PRKCB, PSMC2, SYT2, DYNC1I1, NAPB, GAK, PIP4K2A, HSP90AB1, CHCHD6, ACOX3, YWHAH, RPS20, NT5DC3, DCTN4, ABHD11, GDAP1L1

Column: CTM2-15-e70449-s002.xlsx-Table_S17-Unnamed_259
Genes (413): DMAC1, PRKAG2, AP1M1, SH3GLB2, VAT1L, FKBP3, SEPTIN9, TMEM109, INPP5J, STUM, ACADVL, MPP1, PRRT2, MPP2, UQCRFS1, SYNPO, PMP2, KIF5B, MRPS35, TMSB10, ADGRL3, RAB9A, PIP4K2C, GDAP1L1, RCN2, PDE6D, ATP8A1, SEPTIN2, AKAP12, MAPK3, LARS1, HP1BP3, PDE2A, GAP43, CASKIN1, PPP3CB, DKK3, LGI1, SV2B, PDPK1, ABAT, PPT1, DMTN, NDUFV1, SARS1, NDUFS5, IPO9, CEP170B, SYT2, DDX6, RAP2A, RAB3C, RAB3GAP1, CDC50A, OPTN, NT5DC1, VARS1, ABHD12, EPHA4, ATP5F1C, ACOX1, HNRNPR, CHGB, CACNA2D1, UFC1, POLR2B, PRKCG, SDHB, THY1, SEPTIN4, MARCKS, APOE, TPR, CAVIN1, BAALC, PRPF8, NDUFS4, H1-4, AP2A2, IDH1, FHL1, PPAT, TXNDC5, PSAT1, TARS1, TOM1, ATP6V0A1, PIP5K1C, SLC17A7, RHBDD2, VGF, SNCG, CDC42BPB, PRDX5, CCT4, MAP1B, PREPL, NECTIN1, TMED7, LIPA, MAPRE2, UCHL1, PKM, TBC1D24, SCAI, GMFB, YWHAZ, TPP2, DBNL, SGIP1, TPRG1L, CAPZB, TIMM50, LLGL1, ENPP6, BAIAP2, SLIRP, ANXA6, LGI3, NCAM1, MYH14, PRKACA, HADHA, SYNGAP1, SYN1, DYNC1I1, FASN, MAP2K1, CRACDL, PCLO, COX6C, NUMBL, DMXL2, CA2, FTL, CCDC6, CRIP2, HYI, ALDOC, PHF24, HSPA13, VPS35, FLOT2, AP3B2, ACTN2, MINK1, DMWD, PARK7, HNRNPD, APMAP, UQCRH, FAHD1, BCAS2, CAMSAP3, ACAN, SLC12A5, PKIA, RAB3A, CAMKV, HSPB1, GNG2, CLASP1, NCKAP1, GNB4, HIP1R, PCDH9, SV2A, YWHAH, PDXK, NAPB, GUCY1B1, ALDH1A1, NGEF, NUCLEOLIN, PMPCB, CORO1A, NUDT3, TECPR1, NDUFS1, CPLX2, FTH1, CMPK1, PGAM1, SULT1A1, RPS10, ESYT1, NEFH, PEPD, LY6H, HEPACAM, MRPL38, GPC1, SEPTIN11, XRCC6, PHYHIPL, TXN, ANAPC7, HSP90AB1, PSPC1, NCAM2, NDUFA13, GCLC, MYEF2, ATP6V1E1, PABPC1, PPA2, WBP2, LRRC7, OSBPL6, HCFC1, PGRMC1, PACS1, MOB1B, AK5, MAPK1, STRIP1, CAMK2D, ILF2, ACSS1, DPYSL3, SYNGR3, EGFR, KCNAB2, MAP2, HNRNPA0, MBP, NOVA1, GPM6A, RTN3, KIF5A, THEM6, OGDH, H1-10, SYN2, HSPA4L, CTTN, DIP2B, CDC42, SHMT2, SLC1A4, SLC25A13, ASS1, ITPKA, MARK2, LAMP2, ACBD7, PRKAR1A, SLC8A2, CRAT, RAB27B, NDUFS3, RAD23B, MRPL10, ANLN, DENR, FABP3, RGS7, ADAM23, C2CD2L, DIRAS2, VPS26B, ETFDH, ATAD3A, SCYL2, DCLK1, PAICS, MAP6, SPARCL1, NDUFA6, AMPH, NPTX1, RALBP1, LAP3, UQCRC2, NRXN1, PDHA1, LRPPRC, ACSL6, PYGM, TBCD, MAG, MBOAT7, LDHA, RPS13, RPLP1, ACLY, IDH3G, PRAF2, HAPLN4, ATP2B4, PPM1F, PCDH1, DPP10, H1-0, CARMIL2, SLC44A2, EIF4H, AGAP2, XRCC5, SLC6A17, BORCS5, TMED2, DGLUCY, GATD3, BSN, PRKCE, ATAD1, UQCRC1, CPNE5, LAMB2, DGKB, CHCHD6, STK32C, RAC1, NDUFA12, ANP32A, GDA, GNAO1, SIRPA, CPNE6, L1CAM, ABHD10, VPS29, SYNJ1, INA, HAPLN1, ARFGEF2, IVD, DPP6, LONP1, HNRNPUL2, HGS, SULT4A1, SH3GL3, PPP1R9B, COXFA4, NCS1, RPS18, PPA1, CA4, MYL6, HAGH, RECQL, DHX9, PVALB, NCKIPSD, NAPG, DBN1, ICAM5, PTPRZ1, NEFL, LSAMP, NECAB2, CRMP1, KCTD12, DPP7, ME3, ADD1, PAFAH1B3, ERP44, ACTG2, SLC25A12, PCYT2, RAB11FIP5, NOMO1, NRCAM, NADK2, MAP2K2, CNTNAP1, FXYD6, NPEPL1, SCAMP1, DNM3, MCTS1, COX7A2, ATL1, PLXNA1, PCMT1, GPRIN1, MAPT, CBL, ATP5PO, CHL1, CYRIB, KCNA2, PRKDC, PDHB, DDI2, PDHX, RPS23, CTNND2, RBP1, CSNK2A1, SHANK3, PC, DDB1, PIP4K2A, USP5, CNTN2, DDX39B, HNRNPU, TOMM34, AQP1, NEFM, CNTN1, DNAJB2, PSD3, ANK2, CMTM4, SLC30A3, NPTXR, TMT1A, CAT

Column: CTM2-15-e70449-s002.xlsx-Table_S17-Unnamed_266
Genes (261): CLTB, NDUFA12, VAC14, GSR, IDH2, COX5B, DMXL2, HUWE1, ADGRL3, HNRNPL, NDUFC2, ANXA6, DNM3, ENOPH1, COX6C, ZW10, PSMB7, ETFB, CALM3, HNRNPR, LY6H, ATP6V0A1, ASS1, BSG, SEC24C, RPS23, NDUFS5, HSPE1, MARK2, ITPKA, ABAT, CRYM, UQCRC1, STIP1, SNX12, HCN2, GAS7, NECAP1, PVALB, NLGN2, GOLPH3, USP5, HADHB, CMPK1, ACADVL, GSTP1, PTK2B, PSMC5, CYTH2, PI4KA, SHMT2, CDH13, LZTFL1, CPNE5, EIF3F, MAPK1, PPM1B, LTA4H, GPC1, OPTN, PLP1, ATP5F1A, PYGB, NEFL, ACAN, NIPSNAP1, RHEB, HAGH, AKR7A2, SNX5, GLOD4, DDRGK1, EEF1B2, PPM1H, SOD1, ALDH5A1, SLC25A5, NECAB2, VDAC2, ACAA2, MDH1, PDE1A, SUCLA2, NCAM1, CKB, SEPTIN7, PEPD, SCN1B, TMX1, HAPLN2, ATP6V1E1, DGKB, DLD, UQCRC2, ATP8A1, ARFGEF3, SEPTIN4, UBE2L3, NDUFA7, NEFM, NPTX1, CORO1A, RAP2B, RPS3A, BABAM2, DKK3, RAB3GAP2, PRUNE2, CAMK2D, DCLK2, STON2, SNX3, PPP3CB, GDA, HAPLN1, NEGR1, MCTS1, PREPL, SGSM1, RAB3A, HNRNPC, SLC17A7, TOMM40, WFS1, ATP5MG, ERP44, ANXA11, UQCRB, RBP1, FABP5, HARS1, TFAM, RPSA, IDH3G, PRKCE, ATAT1, HECTD3, SLC30A3, APOE, DHRS7B, ERC1, ATP2B4, COX8A, MAP4, PRAF2, NPTXR, IPO9, GDAP1L1, AUH, VGF, SNAP25, EPN1, NAT14, PIP4K2A, ZDHHC5, CNTNAP2, PRKCG, OGDH, RABL2B, MTCH2, HERC4, SLC6A7, LAMB2, AGPAT1, THEM6, PDHA1, GPRIN1, LGI3, PAFAH1B3, CUTA, FTH1, NEFH, DST, SEMA4D, FABP7, MECR, LANCL2, VPS52, HAPLN4, CORO1B, RAB3C, ACTG2, BAALC, DCXR, MBOAT7, TUBA4A, ITPR1, PC, STOML2, SPARCL1, LINGO1, CFL1, SH3GL3, WDR7, HSPA5, TBC1D24, SFXN5, INA, NDUFV1, DPY30, ABHD11, BRSK2, CYFIP2, NDUFS1, CMAS, MT1E, STX12, ACOT13, GABRA1, CC2D1A, PMP2, ARHGAP35, CTNNB1, AP2A2, CDC50A, ICAM5, PGRMC1, LRRC57, HADHA, PGAM1, NECTIN1, RPL3, CPNE6, PIP4K2C, RPS4X, ATP6V1H, ATP5F1C, CARS1, GRSF1, PDE2A, RPS3, PFKM, TMED8, USP14, SLC6A17, SHANK3, TTC9, GATM, ALDH6A1, RPL26L1, ISOC2, RHBDD2, PSME1, SH3BGRL3, OSBP, HEBP2, CRBN, CPPED1, RELCH, GIT1, CPLX2, ATP5PD, DLST, TMOD2, ACTR10, GABRA2, TSG101, PITRM1, TOM1L2, DYNC1LI2, RAB27B

Column: CTM2-15-e70449-s002.xlsx-Table_S17-Unnamed_273
Genes (383): MYH14, MAP2, NUMBL, EIF2S3, NEFH, RNF7, ACTN2, ME3, HSPG2, SCN1A, SLC44A1, RBM4, ATP6AP1, PRDX6, SFPQ, ALDH1A1, MPP2, FNTA, CTBP1, GSN, NUBP2, ATP6V0A1, DIP2B, XRCC6, HADHA, SH3GL3, CAPN5, DYRK1A, PEPD, SYNGAP1, CYFIP2, RPS19, CDC50A, ZC2HC1A, PLEC, PRKCG, PCCA, BCAS1, NPTXR, CHGB, HAPLN4, VPS13A, ATP6V1A, GRIA2, BCAS2, NPTX1, ATP8A1, MADD, GLOD4, AVL9, PIP4K2A, APMAP, EEF1G, DPP10, DHRS7B, CAND1, PPM1B, GPC1, PHYHD1, HP1BP3, NEFM, HSPA4L, LY6H, SGSM1, RPS3, ATP1A2, PGM1, RPL7, ACTR1B, SH3GLB2, AGFG2, GIPC1, APEX1, FLOT2, ADAM11, DMXL2, LLGL1, HSPA2, LANCL2, RBP1, LGI3, WDR7, DMTN, FUBP1, ITPKA, AP2A2, HNRNPAB, ATP6V1H, APOA1, DIRAS2, ANXA5, GNAZ, ATP6V0D1, ACADM, NCAM1, USP5, TLN2, SHANK3, ANKS1B, MBOAT7, BAIAP2, TMPO, EML2, VARS1, GAP43, DNAJA1, SAMHD1, HNRNPH1, ALDH9A1, NDUFS5, PPP1R9B, HNRNPR, RDX, THY1, YWHAH, PVALB, HCN2, INPP4A, NDUFA7, PYGM, PPA1, CA2, SV2B, ANXA6, H1-4, AMBP, VAT1, INA, SLC25A5, NDUFA12, DHX9, AARS2, CNTNAP2, RHBDD2, EHD3, RTCB, CRYM, H2AZ2, AGPAT4, CA4, CACNG3, GCLC, CHL1, ZYX, HNRNPK, GPRIN1, PMP2, EPRS1, LRRC57, NCOA7, ATP6V1C1, PSMB7, TPP2, SOD2, SEPTIN4, CRYL1, ELOB, CAMKV, DNM1, EZR, ASS1, ATP2B4, PLIN3, CHN1, NECAB2, CLIC4, ERMN, F3, STX1A, FKBP1A, NAE1, SYN2, EIF4A1, PLEKHO2, RPS23, PACSIN2, VAT1L, ERP44, DECR1, LMNA, RAB27B, TPRG1L, HDGF, GNPDA1, HNRNPA1, FLOT1, GMPS, NLGN2, ADGRB2, CLTC, PAK1, SNCG, UQCRC1, MBP, PRDX1, VPS26B, AP2B1, AK5, KIF3B, RASA1, PARK7, MZT2A, VCL, HAPLN2, MSN, USP14, SNAP25, PITPNA, CPNE6, SYNJ1, CNRIP1, TBC1D24, ILF3, ACAN, TNC, RPL27A, MOG, CRBN, ENPP6, BLOC1S2, MACROH2A1, HSPA1B, PIP5K1C, CD38, MSI2, LHPP, HNRNPC, RPL13, WDR44, VSNL1, HNRNPU, PGRMC1, GDA, CORO1C, VPS39, DLGAP3, RAB3A, TJP2, HADHB, PDIA4, PPP3CB, SCG3, ADGRL3, SYT2, MT-ND3, ADGRL1, SEPTIN2, CRYAB, ACSL6, FSD1, AMPD3, PTPRK, NIPSNAP2, ANXA11, CORO1B, NUCLEOLIN, CORO1A, TJP1, CADM1, ARHGAP1, NDRG1, MFSD6, GAB1, RAB3C, CUL5, FLNA, LYSMD2, SLC8A2, FECH, ALDH6A1, NT5DC3, MYH11, PLEKHB1, CCDC43, CPT1A, SNX4, ACYP2, PACSIN1, PTK2B, SCAMP1, PSD, ACTN1, LAMB2, DPYSL4, CAMK4, TKT, PDE2A, THEM6, TF, HPRT1, FARSB, EPHA4, CRMP1, PEA15, ANLN, CHCHD6, KCNA2, PLXNA1, FABP5, GNG7, ABAT, NCKAP1, NDUFB3, CAMK2D, DDX3X, ST13, LSAMP, ROGDI, SLC30A3, TRIM28, HAGH, MATR3, CPNE5, SYN1, MPP1, FKBP3, RPS18, SEPTIN9, CDK14, VTI1B, RIDA, HSPE1, PRKCE, PDE1A, FDPS, PCLO, HP, ADAM23, EMC2, LGI1, RGN, SLC6A7, OGDH, PRKCB, UBE2Q1, AKR1A1, RELCH, FLNB, MAPK1, CPPED1, PHGDH, CAMK2A, PLP1, NECTIN1, ARHGEF7, PCMT1, RPL10A, RAP2B, SLC17A7, DBT, SEC14L2, LAMC1, KLC2, ICAM5, DGKB, TOM1L2, GSTT2B, PSAT1, SLC25A12, CNTN2, ATCAY, DPP6, SNX12, SORBS3, PC, LARP1, EPB41L2, ANK2, ETFDH, ACAA2, H1-10, ATP5MG, NSF, CAPN2, PGM2L1, GATM, NEFL, RPL23A, NAT14, NAPEPLD, VCAN, NUDT3, ACACA

Column: CTM2-15-e70449-s002.xlsx-Table_S17-Unnamed_280
Genes (267): PLIN3, FARSA, SLC25A25, CAPNS1, AP2A2, GABRA3, PDE2A, ACAT2, DMXL2, PFN1, RDX, SKIC2, ANXA6, HACD3, RHEB, RAP1B, ABHD11, CAMK4, VAT1L, SLC27A1, ARF3, WDR7, CHMP6, LAMC1, ACLY, SYNCRIP, CDS2, IDH3B, AP3B2, HSPA4L, CAMSAP3, MCFD2, NUMBL, ACAN, MAP2K4, CARNS1, EML2, MAPK1, IGLON5, MBLAC2, SYN2, NEFM, PEX5L, NDUFB9, HSPA12A, FXYD6, CAMK2D, LGI3, WASL, ACTN1, PLXNA1, CUTA, RANGAP1, RTN1, RNH1, RAB15, CAMKV, MYO5A, MRPL23, PLPP3, ATP2B4, TST, ALDH1A1, SGPL1, HECW2, FASTKD2, TRIO, PDIA4, SFPQ, NPTX1, ACYP2, PGBD5, ZNF428, BID, RAB1A, TJP2, DGKB, TPP2, PPM1B, AP2B1, AGRN, EEF1D, RUFY3, UQCR10, SLC25A12, CISD2, PRRT2, LANCL2, RPL13, PRRT1, PALM, VPS35, GIPC1, SEPTIN4, OAT, HADHB, ANXA1, NEFH, GNAS, SIRPA, RPS7, ERBIN, HSD17B10, RAP2A, ACO1, TAF15, PLPPR2, CTNND2, INA, TF, HARS1, ATP2B1, L1CAM, STX1B, SLC17A7, ANK2, STRADA, EIF2S2, MINK1, ARL6IP5, EPHA4, KCNAB2, PMP2, IDH1, KLC4, CHORDC1, HPCA, MAP1B, HADHA, CD47, GLTP, AP2M1, MPP1, MSN, AARS1, KCNMA1, PTPRA, RAPGEF4, CLIC4, IGSF8, NDUFB8, ALDOC, ATPAF1, COTL1, SUGT1, PADI2, NDUFB10, SV2B, ATP6AP1, MPP2, UNC13A, RPS4X, TFAM, ANLN, ISLR2, ATP8A1, TRMT112, GJA1, ERC1, ARRB1, MYH10, CA2, LAMTOR3, FLOT1, TBC1D24, PC, WASF2, COMMD5, ATP6V1B2, CDC42, ASS1, USP5, SLC30A3, SYNGR1, SYN3, MAP1A, LETM1, TLN2, TOP2B, WARS2, PRKCSH, CADM3, SLC8A2, PCDH9, PHYHIPL, ACSL6, OPCML, AP2A1, ANXA2, EHD3, LRRC59, SYT2, RTN4RL2, TLN1, MAGI2, PSMB7, ABHD12, GOLGA7, COPS3, GET4, DYNC1LI2, NRXN3, GARS1, WDFY1, RYR2, MRAS, SOD1, GPD1, GPRC5B, DPP10, CLTC, GSTO1, CPNE5, CRTAC1, SNCB, MTARC2, ENPP6, ATP6V1C1, CORO2B, GNAO1, HIBADH, HAPLN4, HCN2, PIP5K1C, TIMCC, SYT1, ECHS1, PSMD14, CRYM, MTMR10, LGALS1, GNAZ, APMAP, CD200, H2AZ2, NECAB2, NEFL, PPFIA4, UPF2, FLOT2, HK1, CAPN5, STX1A, GABRB3, BZW1, EEF2, CCDC93, POLR2H, SLC17A6, FBXL20, CALR, CTNNB1, ACADVL, CUL1, TUSC2, PLXNC1, NMD3, SVIP, ARAP1, RAB14, ARHGAP44, BTF3, ACTR2, CACYBP, ITPKA, RAB35, STXBP1

Column: CTM2-15-e70449-s002.xlsx-Table_S17-Unnamed_287
Genes (195): POLR2B, HEPACAM, CACYBP, EPHX1, VPS45, ATP8A1, ARL6IP5, SV2B, FLOT2, PYGB, CXADR, PEX5L, NEDD8, HP1BP3, GORASP2, HARS1, ME2, DOCK3, OPALIN, GPRC5B, LHPP, PRKDC, HAPLN4, MAPK1, COTL1, THUMPD1, MAGI2, THEMIS, TLN2, SYT2, SLC27A1, STX1B, GYS1, AP2A1, ATP5PD, RPL23A, MPRIP, AGK, PHPT1, UBE2N, AGRN, ARAP1, GSR, ME3, PC, PEA15, ASPH, TUBA3C, GDE1, ACYP2, CNPY2, LAP3, TSPAN15, FLOT1, NCSTN, CADM3, RYR2, WASF1, ASTN1, SLC17A6, GRIA1, NEFH, SNCG, MARK2, FASTKD2, PDCD6IP, NEU3, AKAP12, TUBB6, UQCR10, HADHA, NRGN, QPRT, ATP5PO, BTF3, NEFL, MRPL23, TMEM167A, KRAS, PSMA1, OPCML, NUMA1, TPP2, CA4, STX1A, RBP1, EIF2S1, LSM4, DDX6, TTN, MFF, CALU, VPS28, FBXL20, PPP3R1, DDX39B, ACADVL, DDB1, MAPRE1, PRR36, CHMP4B, DHRS7, TXNDC17, PSMB7, MAPRE2, PCCA, NPTX1, CRYM, GNAZ, PHYHIPL, DYNC1LI1, AKAP1, FN3K, FUBP1, EML2, HPCA, MBLAC2, HYOU1, SELENBP1, TXNRD2, ABHD17B, EPHA4, FCSK, H3-7, HSD17B10, DGLUCY, COMMD5, LINGO1, CADM1, OAT, HK1, CHMP6, CUL1, SLC25A22, ATP5PF, EIF2S3, NEFM, SEPTIN7, SSBP1, GLMN, OSBP, IDH2, MYO5A, KATNAL1, MRPL19, GGA3, GNAS, SKP1, DNAJB1, MAP2, OLA1, RBM39, DBN1, GLIPR2, CALB2, MRPS18B, ACAT2, MCFD2, PEPD, UBA1, MLC1, NAPEPLD, MAP6, PLCB1, VDAC2, CHN1, API5, STXBP1, CAMK4, PDIA4, EEF2, LGALS1, AP2S1, ALDOC, ALAD, AGO2, ACOT13, NDUFS7, RAB8A, CACNG3, RASGRF2, MPP2, RAD23B, PLPPR2, DAB2IP, APOO, PPP1R12C, LRRC4B, ERP29, CALR, ABHD12, ADD3, RPS18, WDR7, FIG4

Column: CTM2-15-e70449-s002.xlsx-Table_S17-Unnamed_294
Genes (169): LGALS1, ALYREF, ARAP1, ENSA, NHERF1, LAMTOR3, RBM39, ACAT2, RAB15, GPD2, SH3BGRL3, TMED2, NIPSNAP3B, ARF3, H3-7, CD200, NDUFB5, UQCR10, ELAVL1, ATP8A1, DDX39B, WASF1, NADK2, H2AZ2, RASAL1, ALDH18A1, EIF3K, BPNT1, CUL1, SLC6A7, PRPF19, OSBP, C1QA, SH3GLB2, PRKDC, GLMN, ACYP2, CHMP2A, CNPY2, WDFY1, PCYOX1L, HTT, PPP6R3, APOH, KLC1, AP2B1, CMAS, MT3, CLCN4, CDC5L, SYT2, PIR, GOLGA7, AP2S1, ATP5PF, ISCU, RAP1B, ATP8B3, ALDH4A1, MAPRE1, TRIM46, LYPLA2, FASTKD2, PRPF8, FN3K, ACTN2, LSAMP, SYNRG, ADGRG1, ERC1, EHD3, SERPINE2, MRPL23, NEFM, MBLAC2, CCT2, CISD2, ABHD12, NLN, PRRT1, EIF3F, CCDC43, SRSF9, ALDOC, AAK1, MAPRE2, OAT, RAB3C, APLP2, ABCD2, VDAC2, CIAO2B, ACTN1, LYRM7, ERP29, PDE4D, H4C2, SNRPA1, ISLR2, ARPP19, MPP2, SLC17A6, IDH3B, GPS1, RUNDC3A, SERPINC1, MAP1A, RPS21, CALR, MPDU1, NECAP1, FBL, PHYHIPL, NEFH, XRCC6, TRA2B, VPS16, STXBP6, CACYBP, XPO4, NCAM2, SLC27A1, SNCG, MRPL19, CD99L2, AKAP12, MARK2, PC, PIK3R4, TSPAN15, NCDN, MAP1B, HAPLN4, ATIC, PSMB1, SKP1, DAB2IP, PTPRK, TRIO, ATP6V1B2, SULT1A1, ACP2, VPS35L, TMLHE, CCDC93, CD9, PCYT2, TSNAX, MAP2, AGRN, OXR1, SPP1, CCT8, KATNAL1, RASGRF2, TMED7, LY6H, HYOU1, PLPPR2, TUBA8, AKAP1, TOMM7, HUWE1, CHRM1, SEC61A1, TMEM65, ARL6IP5, FIG4, NEBL

Column: CTM2-15-e70449-s002.xlsx-Table_S17-Unnamed_301
Genes (155): CHRM1, DGKA, NDUFA12, LSM4, ARHGAP44, CNTN2, CHGB, GOLGA7, SCG3, EFTUD2, MAPRE2, ARPC3, RAD23B, BORCS5, ADCY2, BCAS2, DPYSL4, CRMP1, GMFB, DGLUCY, NDUFV1, THEM6, NPTXR, PAFAH1B3, FBXL20, LY6H, NECAB2, QPRT, PYGB, MECR, PHYHD1, MYO5A, CNPY2, AP2A1, AGRN, SLC12A5, ARL6IP5, GLOD4, PHYHIPL, CYB5B, VWA5A, GPRIN1, MARK2, TMPO, CCDC93, FIG4, CETN2, GFM2, ITPKA, PSMB7, CTNNB1, ATP2B1, FYN, ACTG2, ATP8A1, USP14, NDUFS1, MRPL19, CNTNAP2, MRPL23, MAPK1, MAT2A, FKBP3, CUTA, DMTN, OGDH, PRPF19, RPS3, TIPRL, DYNC1LI2, MICAL3, FBL, SNX5, PMPCB, GDA, MANF, LPGAT1, POLR2B, PPA1, SH3BGRL3, PEA15, IDH2, SARNP, SORBS2, RAB31, ERAP1, KRT10, FAM171A2, PITRM1, VAMP1, BAIAP2, HAPLN4, LZTFL1, AKAP12, PRKCE, STMN1, GABRA3, GDE1, TSNAX, OPTN, PPP3CB, DCXR, SLC25A12, CORO1A, UBA2, SLC4A8, NAP1L1, ERC1, SNCG, PSME1, FLNB, SHANK3, PHPT1, RHBDD2, GSR, PSPH, MAGI1, GANAB, OSBP, TMSB10, PCCA, PDXP, PFKM, MAPT, MPI, KIAA1217, CAMK2D, GAP43, PRKAG1, PFKP, ATP5F1A, NPTN, NDUFS5, RAB27B, NCAM2, STOM, PLPPR2, SLC7A14, SDHA, ICAM5, CXADR, MAP2K1, SLC6A7, PPP1R9B, ANXA11, TOMM7, CPNE6, WASF2, CRIP2, H2AZ2, RPS6, PON2, MPP2, PGM1, VDAC2

Column: CTM2-15-e70449-s002.xlsx-Table_S17-Unnamed_308
Genes (337): VPS29, IDH3B, CACNG3, CCDC93, PSPH, HARS1, SLC1A4, ELAVL4, SEPTIN11, GRHPR, ITPKA, UBE2L3, H1-10, APBB1, PRKCG, GPD1, UBA2, GPR37L1, ATP6V0D1, ANLN, SLC1A2, SYNGR3, ASRGL1, HNRNPA2B1, EML2, WNK2, STX7, PVALB, NRXN3, NQO1, SFXN3, ATP6V1C1, ABCF1, RAB3C, BTBD17, SNAP91, TNS1, GABRA3, ANXA6, MBOAT7, DPP10, CADM3, ALDH4A1, PDE2A, NUTF2, CA2, TMX1, HDAC2, GAA, SYN3, XRCC5, LMNA, IPO7, TOMM70, LRRC59, PRKACB, TPR, MPP2, SIRPA, NDUFB11, PHF24, PPP3CB, RPS13, SEC61A1, PCCB, CNRIP1, IDH1, HIBADH, DDT, FXYD6, RBMX, TMX3, MYEF2, MAPK1, ARPC2, HBB, CNTN2, GSK3B, SAFB, SYNCRIP, ACOX3, PRKACA, MACROH2A1, CCT8, NCAM1, WASHC5, GPM6A, MAP2K4, ABHD14B, AP3B2, NPTN, SNRPD2, RPS4X, ASS1, CPE, PTK2B, ACTR3, ASPH, GDA, SEPTIN3, RPL4, EXOC6B, LAP3, SURF4, PLPPR2, ATP6V1A, EPHA4, ATL1, PDS5B, PCBP1, EIF2S2, TLN2, PGK1, CMPK1, ATP2B4, CPNE8, AP2A2, DHX9, ATP5PF, SLC7A10, PGM2L1, MTCH2, PACS1, HERC4, OAT, TRIM28, STUM, PRXL2A, NUMBL, LPGAT1, GRSF1, PRRT2, RPS18, SPARCL1, MAP2, PGRMC1, SVOP, LGI3, CCDC43, HEPACAM, C2CD5, NSUN2, NRXN1, NT5DC3, NEFH, RBP1, TXNDC5, GPRC5B, ATCAY, SNX5, RNH1, VAT1L, LRRC4B, ST13, HADHA, UBE2N, SYNGAP1, RTN1, WDR7, GNAI2, PPT1, SDHD, CHRM1, FBXL20, GABARAPL1, CUTA, EEF1D, KTN1, CD200, ACO1, SNRPD3, DNAJB1, PLXNA1, GC, DCPS, GPI, KCNAB2, GDAP1L1, TAF15, PTPN11, ZYX, OLFM3, RPL17, ABHD11, ACTN2, HNRNPH1, CDC50A, SYN2, NEFL, CNOT1, GGA3, TUBB3, SHMT2, CPNE4, PALM, BTF3, VPS35, CACNA2D1, FUBP1, TLN1, H2BC7, WDR13, SYT1, RUVBL1, TARS1, ADK, NECAP1, TTN, SLC17A7, GNAO1, SYNJ1, MBP, AP2B1, MRAS, NPTX1, CDC42, AP2S1, CRYM, CAMK2D, NOLC1, FABP3, ABHD17B, TGM2, VGF, CRIP2, RAP1GAP, BPNT1, GDAP1, HACE1, PMP2, SYNGR1, ATP6V1H, MAPK3, ACADSB, HNRNPD, CFH, PSMB1, RPS27, RAB3A, SLC4A10, ACTR3B, FAHD2B, ASPA, AGRN, SYT2, TBC1D24, SCN2A, DDX17, EPB41L3, NPM1, HNRNPM, SLC8A2, PYGM, MRPL19, HNRNPU, PIN1, LIPE, MAG, DNAJA3, NUDT3, ALDH1A1, NDUFB10, ILF3, SV2B, HSPA4L, DPP6, GNA12, GNB2, L1CAM, BLVRB, ENPP6, DNAJC5, RAP2A, RPS9, MYO5A, RTRAF, MRPL23, SHTN1, SCAMP3, HK1, RPL13, ILF2, PSME1, EIF4A1, SV2A, UQCRH, GSDME, PFKP, CPNE5, PPP2R1A, DDHD2, RAP1B, SLC25A25, NECAB2, MAL2, SGSM1, ME3, CMAS, SCAMP1, IQSEC1, PEX5L, LY6H, SLC9A6, ACTR2, PSMD6, ACOX1, CTNND2, TNPO1, OPCML, CLASP1, FEN1, ANP32A, APMAP, EIF4H, TJP2, EHD3, VPS26B, QKI, AHNAK2, GJA1, CHN1, CRTAC1, PYGB, SLC25A22, PIP5K1C, IAH1, INA, SLC30A3, WBP2, TFAM, HAPLN4, CORO1B, SEPTIN4, BCAT1, GARS1, GOLGA7, CAMSAP3
